Paper: PMC5547835
Gene lists read by software from the paper's tables and supplementary files (Rummagene). Names were converted to human gene symbols, whatever the organism studied; row order is not kept.

Column: CMJ-130-1824.nxml--Downregulated_genes
Caption: selected, of which MYBL2 was downregulated about 91 times in short NuMA overexpressed cells [**Table 4**]  Top ten of differentially expressed genes affected by short NuMA1LOC651536SLC2A3SCGB3A2PTGS1CIDECKCNJ16C9ORF70LOC643912ZNF467HS.385760
Genes (9): ARHGEF28, ASB9, ATXN2L, EPB41, EPB41L3, FAM89A, MATCAP1, MYBL2, TLE5

Column: CMJ-130-1824.nxml--Upregulated_genes
Genes (6): CIDEC, KCNJ16, PTGS1, SCGB3A2, SLC2A3, ZNF467
